Paper: PMC7110646 (part 1 of 2)
Source: Rummagene, which extracts columns of genes from supplementary tables. Genes are given as human symbols even where the study used another organism, and not in the table's order.

Column: 12014_2020_9275_MOESM2_ESM.xlsx-S1-Gene_Symbol
Caption: Data analyses were performed using Proteome Discoverer **2**  Additional file 2. Raw mass spectrometry data output
Genes (179): A1BG, A2M, ACTB, ACTN1, AGA, ALB, AMBP, ANXA1, ANXA2, ANXA3, APCS, APMAP, APOA1, APOD, APOH, ARF3, ARG1, ASAH1, ATP5F1B, AZGP1, AZU1, BLMH, BPI, BPIFA2, BPIFB1, BST1, C3, C4BPA, C9, CA6, CAMP, CAPN1, CAPNS1, CAT, CD177, CDA, CDSN, CEACAM6, CEACAM8, CFB, CFL1, CHI3L1, COTL1, CP, CPNE7, CREG1, CRISP3, CST1, CST2, CST4, CTSG, CTSS, DEFA4, DMBT1, DSG1, DSP, EEF1A1, EFHD2, ELANE, EPX, FDCSP, FGB, FGG, FLNA, FOLR3, FTL, GAPDH, GGH, GM2A, GPI, GSN, GSR, H2AJ, H2BC18, HBB, HP, HPX, HRG, HSPA6, HSPA9, ITGAM, ITGB2, ITIH4, JUP, KLK1, KPRP, KRT1, KRT10, KRT14, KRT16, KRT17, KRT2, KRT5, KRT6A, KRT73, KRT77, KRT78, KRT9, LCN2, LCP1, LGALS3BP, LPO, LTF, LYZ, MDH2, MGP, MMP12, MMP8, MMP9, MOXD1, MPO, MUC5AC, MUC5B, NPC2, NPM1, NUCB2, ORM1, ORM2, P4HB, PFN1, PGD, PGLYRP1, PIGR, PIP, PLBD1, PLEK, PLTP, PNP, PRG2, PRTN3, PSAP, PSCA, QPCT, RDX, RETN, RNASE2, RNASE3, RNASET2, RPS27A, S100A11, S100A12, S100A2, S100A4, S100A6, S100A8, S100A9, S100P, SAA1, SERPINA1, SERPINA3, SERPINA4, SERPINB1, SERPINB10, SERPINB12, SERPINB2, SERPINB3, SERPINB8, SERPINC1, SERPIND1, SERPINF2, SERPING1, SFRP1, SLPI, SMR3B, STATH, STOM, SUB1, SYPL1, TF, THBS1, TIMP1, TIMP2, TKT, TSPAN1, TTR, TUBA1B, TUBB4B, VTN, ZG16B

Column: 12014_2020_9275_MOESM2_ESM.xlsx-S2-Gene_Symbol
Caption: Data analyses were performed using Proteome Discoverer **2**  Additional file 2. Raw mass spectrometry data output
Genes (133): ACTB, AHSG, ALB, ANXA1, ANXA2, APCS, APOA1, ASAH1, ATP5F1A, ATP5F1B, AZGP1, AZU1, B2M, BPI, BPIFA2, BPIFB1, BPIFB2, C3, C6orf58, CA6, CAMP, CAT, CCL28, CD14, CD59, CHAD, CLU, CRISP3, CST1, CST2, CST3, CST4, CST5, CTSC, CTSD, CTSG, DMBT1, EFEMP1, ELANE, ENO1, EPX, FDCSP, FGA, FGB, FGG, GAPDH, GC, GFM2, GLB1L, H2BC18, HBB, HPX, HSPA5, HSPA9, HTN1, HTRA1, JUP, KLK1, KPRP, KRT1, KRT10, KRT13, KRT14, KRT16, KRT17, KRT2, KRT31, KRT33B, KRT36, KRT4, KRT5, KRT83, KRT84, KRT85, KRT86, KRT9, KRTAP13-4, LCN2, LCP1, LGALS3BP, LPO, LTF, LYZ, MMP9, MPO, NPC2, NUCB2, ORM1, PAM, PGLYRP1, PIGR, PIK3CA, PIP, PKP1, PLTP, PPIB, PRDX4, PRSS57, PRSS8, PRTN3, PSAP, PSCA, QPCT, QSOX1, RETN, RNASE3, RNASE4, RNASET2, S100A12, S100A7, S100A8, S100A9, SERPINA1, SERPINA3, SERPINB1, SERPINB10, SERPINB3, SERPINB4, SERPINC1, SERPINI1, SLPI, SPARCL1, STATH, TCN1, THBS1, TIMP1, TPP1, TTR, TUFM, TXN, VTN, YWHAE, ZG16B

Column: 12014_2020_9275_MOESM2_ESM.xlsx-S3-Gene_Symbol
Caption: Data analyses were performed using Proteome Discoverer **2**  Additional file 2. Raw mass spectrometry data output
Genes (127): A2M, ACTA2, ACTB, ACTBL2, AGR2, ALB, ANXA1, ANXA2, ANXA3, APOA1, AZGP1, AZU1, BPI, BPIFA2, BPIFB1, C3, C9, CA6, CAMP, CAT, CCL28, CDSN, CEACAM1, CEACAM5, CEACAM6, CEACAM8, CFL1, COL1A1, CP, CST1, CST2, CST4, CSTA, CTSG, DEFA4, DMBT1, DSC1, DSG1, DSP, EEF1A1, ELANE, EPX, EZR, FGA, FGB, FGG, G6PD, GAPDH, H2AJ, H2BC18, HBB, HBD, HP, HRNR, HSPB1, ITGAM, JUP, KLK1, KPRP, KRT1, KRT10, KRT14, KRT15, KRT16, KRT17, KRT19, KRT2, KRT5, KRT6A, KRT7, KRT71, KRT78, KRT8, KRT9, LCN2, LCP1, LTF, LYZ, MGP, MMP8, MNDA, MPO, MUC5B, MYH9, OLFM4, ORM1, PFN1, PGLYRP1, PIGR, PIP, PKM, PKP1, PLG, PRG2, PRSS1, PRSS3, PRTN3, PSCA, RETN, RNASE2, RNASE3, RPS27A, S100A11, S100A12, S100A8, S100A9, SBSN, SERPINA1, SERPINA3, SERPINB1, SERPINB10, SERPINC1, SERPING1, SLPI, SMR3A, SMR3B, STATH, SYPL1, TGM3, THBS1, TTR, TUBA1B, TUBB4B, TXN, VTN, YWHAE, ZG16B

Column: 12014_2020_9275_MOESM2_ESM.xlsx-S4-Gene_Symbol
Caption: Data analyses were performed using Proteome Discoverer **2**  Additional file 2. Raw mass spectrometry data output
Genes (168): A1BG, A2M, ACTB, AFM, AHSG, ALB, AMBP, ANXA1, ANXA2, ANXA3, ANXA5, APCS, APOA1, APOD, APOH, AZGP1, AZU1, BPI, BPIFA2, BST1, C3, C4BPA, C6, C7, C8A, C9, CA1, CA2, CAMP, CASP14, CAST, CAT, CCL28, CD44, CD55, CEACAM5, CEACAM6, CEACAM8, CFB, CFH, CFHR1, CFP, CHI3L1, COL1A1, COMP, CP, CST1, CST2, CST4, CTSG, DCD, DMBT1, DSC1, DSG1, DSP, EEF1A1, ELANE, ENO1, EPX, EZR, F2, FBLN1, FGA, FGB, FGG, FLG2, FLNA, FN1, FURIN, GAPDH, GC, GSTP1, H2AJ, H2BC11, H2BC18, HBB, HBD, HP, HPX, HRG, HSPA5, HTN1, ITGAM, ITIH4, JUP, KLK1, KPLCE, KPRP, KRT1, KRT10, KRT13, KRT14, KRT16, KRT17, KRT19, KRT2, KRT5, KRT6A, KRT7, KRT71, KRT78, KRT8, KRT9, LAMP2, LCN2, LILRA3, LPA, LTF, LYPD3, LYZ, MARCKS, MGP, MMP8, MMP9, MNDA, MPO, MUC5AC, MUC5B, NCF4, ORM1, ORM2, PFN1, PGLYRP1, PI3, PIGR, PIP, PKM, PLG, PPIA, PRDX2, PRG2, PRSS1, PRSS3, PRTN3, PTPRC, RAC1, RETN, RNASE2, RNASE3, RPS27A, S100A11, S100A12, S100A16, S100A4, S100A8, S100A9, SERPINA1, SERPINA3, SERPINB1, SERPINC1, SERPING1, SIRPA, SLPI, SMR3A, SMR3B, SOSTDC1, SRRM1, STATH, TF, TGM3, THBS1, TTR, TUBA1B, VCL, VTN, XPNPEP3, YWHAE, ZG16B

Column: 12014_2020_9275_MOESM2_ESM.xlsx-S5-Gene_Symbol
Caption: Data analyses were performed using Proteome Discoverer **2**  Additional file 2. Raw mass spectrometry data output
Genes (208): A2M, ACTB, ACTBL2, ACTC1, ALB, ALDOA, AMBP, ANG, ANXA1, ANXA2, ANXA3, APCS, APMAP, APOA1, ARG1, ARHGDIA, AZGP1, AZU1, BASP1, BPI, BPIFA2, BST1, C3, C4BPA, C9, CA6, CALML3, CALML5, CALR, CAPG, CARHSP1, CAT, CCL28, CD59, CDH1, CDSN, CEACAM1, CEACAM5, CEACAM6, CEACAM8, CFB, CFH, CFL1, CLIC1, CLK4, CLU, CORO1A, CP, CRIP2, CST1, CST2, CST3, CST4, CST5, CSTB, CTSG, CYCS, DMBT1, DSG1, DSP, EEF1A1, EIF5A, ENO1, EPX, EZR, FABP5, FDCSP, FGA, FGB, FGG, FKBP1A, FLG2, FLNA, FN1, FURIN, GAPDH, GRN, GSN, H2AJ, H2BC11, H2BC18, HBB, HBD, HLA-C, HNRNPD, HP, HPX, HRG, HRNR, HSPA5, HSPB1, HTN1, HTRA1, ICAM3, ITGAM, ITGB5, JUP, KLK1, KPLCE, KPRP, KRT1, KRT10, KRT14, KRT15, KRT16, KRT17, KRT2, KRT25, KRT31, KRT33B, KRT36, KRT5, KRT6A, KRT6B, KRT71, KRT78, KRT8, KRT81, KRT84, KRT85, KRT9, LAMP2, LCN2, LCP1, LGALS3, LGALS3BP, LPA, LTF, LYZ, MGP, MPO, MUC5AC, MYH9, NCF2, NHERF1, ORM1, ORM2, PARK7, PDIA3, PFN1, PGK1, PGLYRP1, PIGR, PIP, PKM, PKP1, PLAT, PLG, PLIN3, PPIA, PPIB, PRDX2, PRDX4, PRDX5, PRG2, PRR4, PRSS3, PRTN3, PSAP, RAC1, RETN, RNASE2, RNASE3, RPS20, RPS27A, RPS28, S100A11, S100A12, S100A14, S100A7, S100A8, S100A9, S100P, SERPINA1, SERPINA3, SERPINA4, SERPINB1, SERPINB10, SERPINB4, SERPINC1, SERPINF2, SERPING1, SLPI, SMR3A, SMR3B, SNAP23, SPRR1B, SRSF3, STATH, TF, TGM1, THBS1, TPM3, TPPP3, TTR, TUBA1B, TUBB, TUBB4B, TXN, UBE2L3, VASP, VCL, VNN2, VTN, WDR1, XPNPEP3, YWHAZ, ZG16B

Column: 12014_2020_9275_MOESM2_ESM.xlsx-S6-Gene_Symbol
Caption: Data analyses were performed using Proteome Discoverer **2**  Additional file 2. Raw mass spectrometry data output
Genes (105): ACTB, ACTN1, AIFM1, ALB, ANXA1, ANXA2, APCS, ARF3, AZGP1, AZU1, BPIFA2, BPIFB1, C4BPA, C9, CA6, CASP14, CAT, CDH1, CDSN, CEACAM5, CEACAM6, CLU, CST1, CST2, CST4, CTSG, DCD, DMBT1, DSC1, DSG1, DSP, EEF1A1, EPX, FERMT3, FURIN, G6PD, GAPDH, H2AJ, H2BC11, HRNR, HSP90AB1, HSPA6, HSPB1, HTN1, JUP, KLK1, KRT1, KRT10, KRT14, KRT15, KRT16, KRT17, KRT19, KRT2, KRT27, KRT5, KRT6A, KRT71, KRT77, KRT78, KRT8, KRT9, LCN2, LCP1, LTF, LYZ, MGP, MNDA, MPO, MSN, MUC5AC, MYH9, NCF2, NSF, PFN1, PGD, PIGR, PIP, PKM, PKP1, PLG, PRG2, PRSS1, PRTN3, PYGL, RAC1, RETN, RNASE3, RPS27A, S100A12, S100A8, S100A9, SERPINA1, SERPINA3, SERPINB1, SERPINC1, SLPI, SMR3A, SMR3B, STATH, TUBA1B, TUBB, TXN, VTN, ZG16B

Column: 12014_2020_9275_MOESM2_ESM.xlsx-S7-Gene_Symbol
Caption: Data analyses were performed using Proteome Discoverer **2**  Additional file 2. Raw mass spectrometry data output
Genes (119): ACTB, ALB, ANG, ANXA1, ANXA2, APCS, APOA1, ASAH1, ATP5F1A, ATP5F1B, AZGP1, AZU1, B2M, BPI, BPIFA2, BPIFB1, C3, CA6, CAMP, CASP14, CCL28, CDH1, CDSN, CEACAM6, CFB, CFH, CLU, CP, CRISP3, CST3, CTSD, CTSG, DCD, DEFA4, DMBT1, DSC1, DSG1, DSP, EEF1A1, ELANE, FGA, FGB, FGG, FLG2, FOLR1, GAPDH, H2BC11, H2BC18, HBB, HBD, HP, HRG, HRNR, HSPA8, HSPA9, HSPB1, HTRA1, JUP, KLK1, KPLCE, KPRP, KRT1, KRT10, KRT14, KRT16, KRT17, KRT19, KRT2, KRT4, KRT5, KRT6A, KRT6B, KRT71, KRT77, KRT8, KRT85, KRT9, LCN2, LPO, LTF, LYZ, MGP, MMP7, MMP8, MPO, MUC5AC, ORM1, PFN1, PGLYRP1, PIGR, PIP, PKP1, PLA2G2A, PLG, PRDX1, PRSS3, PRTN3, PSCA, RETN, RNASE3, RNASE4, RPS27A, S100A12, S100A8, S100A9, SBSN, SERPINA1, SERPINA3, SERPINB1, SERPINB12, SLPI, TF, TIMP1, TIMP2, TXN, UTRN, VTN, WFDC2, ZG16B

Column: 12014_2020_9275_MOESM2_ESM.xlsx-S8-Gene_Symbol
Caption: Data analyses were performed using Proteome Discoverer **2**  Additional file 2. Raw mass spectrometry data output
Genes (108): ACTB, AGA, AHSG, ALB, ANXA1, APCS, ARHGDIA, ARHGDIB, ATP5F1A, AZGP1, AZU1, B2M, BPI, C3, CAMP, CDA, CEACAM6, CEACAM8, CFL1, CRISP3, CST1, CST2, CST3, CST4, CSTA, CTSG, DEFA4, DMBT1, ELANE, EPX, FLNA, FLNB, GAPDH, GC, GRN, GSN, HBB, HDGF, HNRNPC, HP, HPX, HRG, HSP90AA1, HSPA1L, HSPA5, HSPE1, KCTD12, KLK1, KRT1, KRT10, KRT14, KRT2, KRT5, KRT6B, KRT9, LCN2, LCP1, LTF, LYZ, MNDA, MPO, MSN, MTAP, MYH9, NPM1, ORM1, P4HB, PARK7, PDIA3, PFN1, PGLYRP1, PIP, PPIB, PRTN3, PSAP, PSCA, QSOX1, RETN, RNASE2, RNASE3, RNASET2, RPLP2, RPS27A, S100A12, S100A4, S100A7, S100A8, S100A9, SERPINA1, SERPINA3, SERPINB1, SERPINB10, SERPINB2, SERPINB3, SERPINB4, SERPINC1, SERPINF2, SERPING1, SLPI, SOD1, STOM, THBS1, TTR, TXN, VASP, VCL, YWHAZ, ZG16B

Column: 12014_2020_9275_MOESM2_ESM.xlsx-S9-Gene_Symbol
Caption: Data analyses were performed using Proteome Discoverer **2**  Additional file 2. Raw mass spectrometry data output
Genes (176): A1BG, A2M, ACTA2, ACTB, ACTN1, AHSG, ALB, ANXA1, ANXA11, ANXA2, ANXA3, ANXA6, APCS, APOB, APOD, ARHGDIB, ATP5F1A, ATP5F1B, AZGP1, AZU1, BASP1, BLMH, BPI, BPIFB1, BST1, C3, C4BPA, C6orf58, C9, CA1, CA6, CALR, CAMP, CANX, CAP1, CAT, CDA, CEACAM1, CEACAM5, CEACAM6, CHI3L1, CORO1A, CP, CPNE7, CRISP3, CST1, CST2, CST3, CST4, CST5, CSTA, CSTB, CTBS, CTSC, CTSG, CTSS, CYBA, CYBB, DEFA4, DMBT1, ELANE, ENO1, EPX, FDCSP, FGA, FGB, FGG, FLNA, FTL, G6PD, GALNS, GAPDH, GCA, GGH, GM2A, GPI, GPRC5A, GPX3, GUSB, H2BC11, H2BC18, HBB, HBD, HEXB, HP, HP1BP3, HPX, HSPA6, HSPA9, IGLL1, ITGAM, ITGB2, KLK1, KRT1, KRT10, KRT14, KRT16, KRT17, KRT2, KRT5, KRT6A, KRT71, KRT9, LAMP2, LCN2, LCP1, LPO, LTF, LYZ, MGAM, MIF, MMP8, MPO, MUC5AC, MUC5B, MYH9, NCSTN, OLFM4, ORM1, ORM2, P4HB, PDIA6, PGLYRP1, PIGR, PIP, PLBD1, PPIA, PRCP, PRDX5, PRG2, PRTN3, PSAP, PSCA, PYGL, RAC2, RBP4, RDX, RETN, RNASE3, RNASET2, RPS27A, S100A11, S100A12, S100A7, S100A8, S100A9, S100P, SERPINA1, SERPINA3, SERPINA4, SERPINB1, SERPINB10, SERPINB2, SERPINB3, SERPINB4, SERPINB6, SERPINC1, SERPINF2, SERPING1, SERPINI1, SLPI, SMR3B, SOD2, STATH, STOM, TALDO1, TF, TKT, TPI1, TSPAN1, TTR, TUBA1B, TXN, VAT1, YWHAZ, ZG16B

Column: 12014_2020_9275_MOESM2_ESM.xlsx-S10A-Gene_Symbol
Caption: Data analyses were performed using Proteome Discoverer **2**  Additional file 2. Raw mass spectrometry data output
Genes (241): A2M, ACTB, ACTC1, ACTN1, ACTR3, AHSG, ALB, ALDOA, AMBP, ANPEP, ANXA1, ANXA11, ANXA2, ANXA3, ANXA4, ANXA5, ANXA6, ANXA7, APCS, APOA1, APOB, APOD, ARF3, ARHGDIA, ARHGDIB, ASAH1, AZGP1, AZU1, BASP1, BPI, BPIFA2, BST1, C1QB, C1QC, C3, C4BPA, C5, C7, C8A, C8B, C9, CA6, CAMP, CANX, CAPN1, CAT, CCL28, CD59, CD5L, CDA, CDH1, CEACAM1, CEACAM5, CEACAM6, CEACAM8, CFB, CFH, CFL1, CFP, CHI3L1, CHID1, CLIC1, CLU, CORO1A, CP, CPNE3, CREG1, CRISP3, CRP, CST1, CST2, CST4, CST5, CSTB, CTSG, CTSS, CYBB, DEFA4, DMBT1, DNAJC3, DSP, EEF1A1, EFHD2, EIF4A2, ELANE, ENO1, EPX, EZR, FDCSP, FGB, FGG, FLNA, FN1, FTL, FURIN, G6PD, GAPDH, GC, GCA, GLRX, GMFG, GNAI2, GPI, GRN, GSN, GSR, GSTP1, GUSB, H1-3, H2BC11, H2BC18, HBB, HBD, HK3, HP, HPX, HRG, HSPA8, HSPB1, HTN1, HTRA1, ITGAM, ITGB2, JUP, KLK1, KLK7, KRT1, KRT10, KRT14, KRT16, KRT17, KRT19, KRT2, KRT5, KRT6A, KRT73, KRT9, LAMP2, LCN2, LCP1, LDHA, LGALS3BP, LPO, LTF, LYZ, MGP, MIF, MMP8, MMP9, MNDA, MPO, MSN, MUC5B, MYH9, MYL6, NCF1, NCF4, NHERF1, NPC2, NPM1, NSF, OLFM4, ORM1, ORM2, PCBP1, PFN1, PGD, PGLYRP1, PI3, PIGR, PIP, PKM, PLAT, PLBD1, PLG, PNP, PPIA, PPIB, PPP1CA, PRDX1, PRDX5, PRDX6, PRG2, PRTN3, PSAP, PSCA, PYGL, RAB10, RAB11B, RAC2, RETN, RNASE2, RNASE3, RNPEP, RPS27A, S100A11, S100A12, S100A4, S100A7, S100A8, S100A9, S100P, SAA1, SERPINA1, SERPINA3, SERPINA4, SERPINA5, SERPINB1, SERPINB10, SERPINB2, SERPINB3, SERPINB4, SERPINC1, SERPIND1, SERPINF2, SERPING1, SFRP1, SLPI, SMR3A, SMR3B, STATH, STOM, SYPL1, TF, THBS1, TKT, TPI1, TPM3, TSPAN1, TTR, TUBA1B, TUBA4A, TUBB, TXN, VAT1, VCL, VNN2, VTN, WDR1, YWHAZ, ZG16B

Column: 12014_2020_9275_MOESM2_ESM.xlsx-S10B-Gene_Symbol
Caption: Data analyses were performed using Proteome Discoverer **2**  Additional file 2. Raw mass spectrometry data output
Genes (152): A2M, ACTB, ACTBL2, ACTC1, ALB, AMBP, ANXA1, ANXA11, ANXA2, ANXA3, ANXA4, ANXA5, ANXA6, ANXA7, APCS, ASAH1, AZGP1, AZU1, B2M, BASP1, BPI, BPIFA2, BST1, C3, C9, CA6, CAMP, CAT, CCL28, CD59, CDH1, CEACAM1, CEACAM6, CEACAM8, CFL1, CHI3L1, CLU, CP, CPNE3, CREG1, CRISP3, CST1, CST4, CTSG, CYCS, DEFA4, DHX57, DMBT1, DSG1, EEF1A1, ELANE, ENO1, EPX, EZR, FDCSP, FGA, FGB, FGG, FLG2, FLNA, FN1, FTL, FURIN, GAPDH, GRN, GSR, GSTP1, H2AJ, H2BC11, H2BC18, HBB, HBD, HP, HPX, HRNR, HSPA8, HSPB1, HTN1, ITGAM, ITGB2, KLK1, KRT1, KRT10, KRT14, KRT16, KRT17, KRT2, KRT5, KRT6A, KRT9, LAMP2, LCN2, LCP1, LGALS3BP, LTF, LYZ, MGP, MMP8, MMP9, MNDA, MPO, MUC5B, MYH9, NPM1, OLFM4, ORM1, PFN1, PGLYRP1, PIGR, PIP, PKM, PLG, PLOD2, PRDX2, PRG2, PRR4, PRTN3, PSAP, PSCA, RETN, RNASE2, RNASE3, RPS27A, S100A11, S100A12, S100A8, S100A9, S100P, SERPINA1, SERPINA3, SERPINA5, SERPINB1, SERPINB10, SERPINC1, SERPIND1, SERPING1, SLPI, SMR3A, SMR3B, STATH, STOM, SYPL1, THBS1, TKT, TTR, TUBA1B, TUBB3, TXN, VASP, VTN, YWHAZ, ZG16B

Column: 12014_2020_9275_MOESM2_ESM.xlsx-S11-Gene_Symbol
Caption: Data analyses were performed using Proteome Discoverer **2**  Additional file 2. Raw mass spectrometry data output
Genes (222): A1BG, A2M, ACTB, ACTC1, ACTN1, ACTR3, ALB, AMBP, ANPEP, ANXA1, ANXA11, ANXA2, ANXA3, ANXA4, ANXA5, ANXA6, APCS, APMAP, APOA1, APOB, APOD, APOH, ARG1, ARHGDIB, ATP11B, ATP5F1A, ATP5F1B, AZGP1, AZU1, BASP1, BPI, BPIFA2, BST1, C3, C4BPA, C9, CA1, CA6, CAMP, CANX, CAP1, CAPN1, CASP14, CAT, CCL28, CD177, CD5L, CD63, CDH1, CEACAM1, CEACAM6, CEACAM8, CFL1, CHI3L1, COL1A1, COL1A2, CORO1A, CP, CPS1, CREG1, CRISP3, CRP, CST1, CST2, CST4, CSTB, CTSG, CYBB, DEFA4, DMBT1, DSC1, DSG1, DSP, EEF1A1, ELANE, ENO1, EPX, FAM171B, FGA, FGB, FGG, FLG2, FLNA, FN1, FTL, FUT8, GAPDH, GCA, GGH, GLRX, GM2A, GPI, GRN, GSN, GSR, GSTP1, GYG1, H1-3, H1-5, H2AZ1, H2BC11, H2BC18, HBB, HBD, HMGB1, HP, HPX, HRNR, HSP90B1, HSPA5, HSPA8, HSPB1, HTN1, ITGAM, ITGB2, JUP, KLK1, KPLCE, KPRP, KRT1, KRT10, KRT13, KRT14, KRT16, KRT17, KRT2, KRT5, KRT6A, KRT73, KRT78, KRT9, LAMP1, LAMP2, LCN2, LCP1, LDHA, LGALS3BP, LPO, LTF, LYZ, MGP, MMP8, MMP9, MNDA, MPO, MSN, MUC5AC, MYH9, MYL6, NCSTN, NPC2, NPM1, ORM1, ORM2, P4HB, PFN1, PGD, PGK1, PGLYRP1, PIGR, PIP, PKM, PLBD1, PLEK, PLG, PPIA, PRDX1, PRDX5, PRG2, PRSS1, PRSS3, PRSS57, PRTN3, PSAP, PSCA, PYHIN1, RAC2, RETN, RNASE2, RNASE3, RPS27A, S100A11, S100A12, S100A8, S100A9, S100P, SBSN, SERPINA1, SERPINA3, SERPINA4, SERPINA5, SERPINB1, SERPINB10, SERPINB2, SERPINB3, SERPINB4, SERPINC1, SERPIND1, SERPINF2, SERPING1, SLC13A5, SLPI, SMR3A, SMR3B, STATH, STOM, SUB1, TF, TKT, TLN1, TPI1, TPM3, TTR, TUBA1B, TUBB4B, TXN, VASP, VIM, VTN, WDR1, YWHAZ, ZG16B

Column: 12014_2020_9275_MOESM2_ESM.xlsx-S12-Gene_Symbol
Caption: Data analyses were performed using Proteome Discoverer **2**  Additional file 2. Raw mass spectrometry data output
Genes (389): A2M, ABI1, ABRACL, ACSL1, ACTB, ACTBL2, ACTC1, ACTN1, ACTR2, ACTR3, AGR2, AHCY, AHSG, AKR1A1, AKR7A2, ALB, ALDOA, AMPD3, ANPEP, ANXA1, ANXA11, ANXA2, ANXA3, ANXA4, ANXA5, ANXA6, ANXA7, AP1G1, APCS, APMAP, APOA1, ARF3, ARG1, ARHGDIA, ARHGDIB, ARPC1B, ARPC2, ARPC3, ARRB2, ASAH1, ASS1, ATP5F1A, ATP5F1B, AZGP1, AZU1, B2M, BASP1, BPI, BPIFA1, BPIFA2, BPIFB1, BST1, C3, C4BPA, C6orf58, C7, C9, CA6, CALR, CAMP, CANX, CAP1, CAPN1, CAPZB, CASP8, CAT, CCL28, CCT4, CD63, CDA, CDC42, CDH1, CEACAM1, CEACAM5, CEACAM6, CEACAM8, CFL1, CHI3L1, CLCA4, CLIC1, CLTC, CLU, CNN2, COPG1, CORO1A, CP, CPNE1, CPNE3, CREG1, CRISP3, CRLF3, CSE1L, CSNK1A1, CST1, CST2, CST4, CST5, CSTB, CTSG, CYBB, CYFIP1, DAPK2, DARS1, DDX17, DDX39B, DEFA4, DIAPH1, DMBT1, DNAJC13, DNAJC3, DSG1, DSP, DYSF, EEF1A1, EEF1G, EEF2, EHD1, EIF4A1, ELANE, ENO1, EPX, EVI2B, EZR, FABP5, FDCSP, FERMT3, FGA, FGB, FGG, FIGNL1, FLNA, FTL, FURIN, G6PD, GAPDH, GCA, GLIPR2, GLRX, GMFG, GMIP, GNAI2, GNAS, GNB1, GNB2, GPI, GREM2, GRN, GSN, GSR, GSTP1, GUSB, GYS1, H2AJ, H2BC11, HBB, HCK, HK3, HNRNPA2B1, HNRNPC, HNRNPH1, HNRNPK, HP, HRNR, HSP90AA1, HSP90AB1, HSP90B1, HSPA5, HSPA8, HSPA9, HSPB1, HTN1, IFITM3, IMPDH2, IQGAP1, ITGAM, ITGB2, JUP, KLK1, KRT1, KRT10, KRT13, KRT14, KRT16, KRT17, KRT19, KRT2, KRT4, KRT5, KRT6A, KRT6B, KRT71, KRT78, KRT8, KRT9, LAMP1, LAMP2, LCN2, LCP1, LDHA, LGALS3, LGALS3BP, LPO, LTA4H, LTF, LYZ, MACROH2A1, MGP, MICAL1, MIF, MMP8, MMP9, MNDA, MPO, MSN, MTMR14, MUC5AC, MYADM, MYH14, MYH9, MYL6, MYO1F, MYO1G, NAMPT, NCF1, NCF2, NCF4, NCSTN, NHERF1, NIBAN1, NLRC4, NPM1, NSF, OAS3, OLFM4, ORM1, OSTF1, OTUB1, OXSR1, P4HB, PADI2, PADI4, PARK7, PCBP1, PCBP2, PDCD6, PDCD6IP, PDIA3, PFKM, PFN1, PGD, PGK1, PGLYRP1, PIGR, PIP, PKM, PLAT, PLBD1, PLEC, PLEK, PLG, PLSCR1, PLTP, PPIA, PPIB, PPP1CA, PPP1CB, PPP1R3D, PPP2CB, PPP2R1B, PPP3CB, PRDX1, PRDX4, PRDX5, PRDX6, PRG2, PRG3, PRKCD, PRR4, PRSS3, PRSS57, PRTN3, PSAP, PSMB1, PTBP1, PTK2B, PTPN6, PTPRC, PYGL, RAB10, RAB11B, RAB27A, RAB7A, RAC2, RAP1B, RARRES1, RETN, RHOA, RHOG, RNASE2, RNASE3, RNH1, RNPEP, RPL30, RPL5, RPL6, RPN2, RPS13, RPS20, RPS27A, RPS3, RPS4X, RPS7, RPSA, RTN3, S100A11, S100A12, S100A14, S100A4, S100A7, S100A8, S100A9, S100P, SAA1, SAA2, SDCBP, SERPINA1, SERPINA3, SERPINB1, SERPINB10, SERPINB3, SERPINB4, SERPINC1, SERPINF2, SERPING1, SFPQ, SFRP1, SLC2A14, SLPI, SMR3A, SMR3B, SNAP23, SOD2, SPRR1A, SPRR2E, SPRR2F, SRSF3, STAT6, STATH, STK10, STOM, STXBP2, SYK, SYPL1, TALDO1, TBC1D10C, TCP1, TF, TGM3, THBS1, TIMP1, TKT, TLN1, TMED9, TOM1, TPI1, TPM3, TSPAN1, TTR, TUBA1A, TUBA4A, TUBB, TUBB4A, TUBB4B, TXN, UBA1, UBE2L3, VAMP2, VASP, VAT1, VIM, VNN2, VPS35, VTN, WDR1, YWHAB, YWHAH, YWHAQ, YWHAZ, ZG16B

Column: 12014_2020_9275_MOESM2_ESM.xlsx-S13-Gene_Symbol
Caption: Data analyses were performed using Proteome Discoverer **2**  Additional file 2. Raw mass spectrometry data output
Genes (296): A2M, ACTB, ACTBL2, ACTC1, ACTN1, ACTN4, ACTR3, ALB, ALDOA, ALDOC, AMBP, ANG, ANXA1, ANXA11, ANXA2, ANXA3, ANXA4, ANXA5, ANXA6, APCS, APMAP, APOA1, APOC3, APOD, APOH, ARF3, ARG1, ARHGDIA, ARHGDIB, ASAH1, ATP5F1A, ATP5F1B, AZGP1, AZU1, B2M, BASP1, BLMH, BPI, BPIFA2, BPIFB1, BPIFB2, BST1, C3, C9, CA1, CA6, CALR, CAMP, CANX, CAP1, CAPZA2, CASP14, CAT, CCL28, CD59, CD63, CDC42, CDH1, CDSN, CEACAM1, CEACAM6, CEACAM8, CFL1, CLIC1, CLU, CORO1A, CP, CPNE7, CRISP3, CS, CST1, CST2, CST4, CST5, CSTA, CSTB, CTSG, CYBA, CYBB, DEFA4, DMBT1, DSC1, DSC3, DSG1, DSP, ECM1, EEF1A1, EHD1, ELANE, ENO1, EPX, EVI2B, EZR, FABP5, FDCSP, FGA, FGB, FGG, FLG, FLG2, FLNA, FLOT1, FLOT2, FTL, FURIN, GAPDH, GC, GCA, GDI2, GGCT, GLRX, GNAI2, GNB2, GPI, GSDMA, GSN, GSR, GSTP1, H1-3, H1-5, H2AZ1, H2BC11, H2BC18, HBB, HBD, HK3, HMGB1, HMGB3, HNRNPA2B1, HNRNPH1, HNRNPU, HP, HPX, HRG, HRNR, HSP90AA1, HSP90B1, HSPA8, HSPA9, HSPB1, HTN1, IQGAP1, ITGAM, ITGB2, JUNB, JUP, KLK1, KLK7, KPLCE, KPRP, KRT1, KRT10, KRT13, KRT14, KRT16, KRT17, KRT19, KRT2, KRT23, KRT25, KRT27, KRT4, KRT5, KRT6A, KRT6B, KRT71, KRT77, KRT78, KRT80, KRT9, LAMP2, LCN2, LCP1, LDHA, LGALS3BP, LMNB1, LTF, LYZ, MDH2, MGP, MMP9, MNDA, MPO, MUC2, MUC5AC, MUC5B, MUC7, MYH9, MYL6, MYO1F, NACA, NCF2, NHERF1, OLFM4, ORM1, ORM2, P4HB, PCBP1, PDCD6IP, PDIA3, PEBP1, PFN1, PGD, PGK1, PGLYRP1, PIGR, PIP, PKM, PKP1, PLG, PLTP, PNP, PPIA, PPIB, PRDX1, PRDX2, PRDX5, PRDX6, PRG2, PRSS1, PRSS3, PRTN3, PSMB1, PSMB3, PTPRC, PYGL, RAB11B, RAB15, RAB3D, RAB5C, RAB7A, RAC2, RAP1B, RAP2B, RARRES1, RETN, RGS19, RHOA, RNASE2, RNASE3, RNASE4, RNPEP, RPL23A, RPL30, RPS27A, S100A12, S100A14, S100A4, S100A8, S100A9, S100P, SAA1, SDCBP, SERPINA1, SERPINA3, SERPINB1, SERPINB10, SERPINB12, SERPINB3, SERPINC1, SFRP1, SLC2A14, SLC4A1, SLPI, SMR3B, SNRPD3, SSR1, STATH, STOM, SYPL1, TACSTD2, TCN1, TF, TGM1, TGM3, THBS1, TIMP1, TKT, TPI1, TPM3, TSC2, TSPAN1, TUBA1B, TUBB, TUBB4B, TXN, VASP, VAT1, VCP, VIM, VNN1, VNN2, VTN, WDR1, YWHAZ, ZG16B

Column: 12014_2020_9275_MOESM2_ESM.xlsx-S14-Gene_Symbol
Caption: Data analyses were performed using Proteome Discoverer **2**  Additional file 2. Raw mass spectrometry data output
Genes (264): A2M, ACTA2, ACTB, ACTBL2, ACTN1, AGR2, AGT, AHSG, ALB, ALDOA, AMBP, ANXA1, ANXA11, ANXA2, ANXA3, ANXA4, ANXA5, ANXA6, APCS, APMAP, APOA1, APOA2, APOB, APOC3, APOD, APOH, ARHGDIA, ARHGDIB, ASAH1, ATP5F1A, ATP5F1B, AZGP1, AZU1, BPI, BPIFA2, BPIFB1, BST1, C3, C6orf58, C8G, C9, CA1, CA2, CA6, CALR, CAMP, CANX, CASP14, CAT, CCL28, CEACAM1, CEACAM5, CEACAM6, CEACAM8, CFB, CFH, CFL1, CLU, CORO1A, CP, CPNE7, CST1, CST2, CST3, CST4, CST5, CSTB, CTSD, CTSG, CYBB, CYCS, DEFA4, DMBT1, DSG1, DSP, EEF1A1, ELANE, ENO1, EPX, EZR, F2, FDCSP, FGA, FGB, FGG, FLG2, FLNA, FN1, FTL, FURIN, GAPDH, GC, GCA, GOT2, GSN, GSR, GSTP1, H1-0, H1-10, H1-3, H1-5, H2AX, H2AZ1, H2BC11, H2BC18, HBB, HBD, HP, HPX, HRG, HRNR, HSP90AB1, HSP90B1, HSPA5, HSPA8, HSPB1, HSPE1, HTN1, IQGAP1, ITGAM, ITGB2, ITIH1, ITIH2, ITIH4, JUP, KLK1, KPRP, KRT1, KRT10, KRT13, KRT14, KRT16, KRT17, KRT18, KRT19, KRT2, KRT3, KRT4, KRT5, KRT6A, KRT6B, KRT7, KRT71, KRT78, KRT8, KRT9, LAMP1, LAMP2, LCN2, LCP1, LDHA, LGALS3, LGALS3BP, LMNA, LPO, LTF, LYPD2, LYZ, MACROH2A1, MGP, MMP8, MMP9, MNDA, MPO, MSN, MUC1, MUC2, MUC5AC, MUC5B, MYH9, MYL6, NACA, NAMPT, NPC2, NPM1, NUCB2, OLFM4, ORM1, P4HB, PDIA3, PDIA4, PFN1, PGLYRP1, PIGR, PIP, PKM, PKP1, PLBD1, PLG, PPIA, PPIB, PRDX1, PRDX2, PRDX4, PRDX5, PRDX6, PRG2, PRSS3, PRTN3, PSAP, PSCA, PSMA8, PSMB1, PTPRC, PYGL, QSOX1, RAB11B, RETN, RNASE2, RNASE3, RNASET2, RPL18, RPL23A, RPLP2, RPS27A, RPS8, S100A11, S100A12, S100A4, S100A8, S100A9, S100P, SERPINA1, SERPINA3, SERPINA4, SERPINB1, SERPINB10, SERPINB12, SERPINB2, SERPINB3, SERPINB4, SERPINB6, SERPINC1, SERPIND1, SERPINF2, SERPING1, SET, SLC4A1, SLPI, SMR3B, STATH, STOM, SYPL1, TACSTD2, TALDO1, TF, TGM3, THBS1, TKT, TPM3, TSPAN1, TTR, TUBA1B, TUBB, TXN, UBE2L3, VASP, VDAC1, VIM, VNN2, VTN, WDR1, YWHAZ, ZG16B
